Source: Rummagene, which extracts columns of genes from supplementary tables. Genes are given as human symbols even where the study used another organism, and not in the table's order.

Genes (1212): AASS ABCA2 ABCA3 ABCA4 ABCA6 ABCB4 ABCC3 ABCC4 ABCC5 ABCF1 ABCG8 ABI3BP ABLIM1 ABR ACACB ACAD9 ACBD3 ACER3 ACIN1 ACTB ACTL8 ACTR3 ADAM23 ADAM32 ADAMTS10 ADAMTS13 ADAMTS16 ADAMTS2 ADAMTS20 ADAMTSL3 ADAR ADARB2 ADCY3 ADGRB1 ADGRG6 ADGRL2 ADRA2A ADSS1 AEBP2 AFF3 AGL AGRN AHCYL1 AHI1 AHNAK AIFM1 AKAP17A ALDOB ALPK1 AMBRA1 AMD1 ANAPC16 ANK1 ANK3 ANKMY1 ANKRD17 ANKRD26 ANKS6 ANO1 ANP32E ANPEP ANXA5 AOX1 AP2B1 APBA2 API5 APOBEC1 ARGLU1 ARHGAP26 ARHGAP30 ARHGAP32 ARHGAP42 ARHGEF15 ARHGEF7 ARID1A ARID4B ARMCX4 ARPP21 ARRB2 ARRDC3 ASAP1 ASB12 ASCC2 ASCC3 ASCL2 ASH1L ASH2L ASIC5 ASPM ATAD2 ATCAY ATG12 ATG3 ATL2 ATP13A1 ATP13A3 ATP1A1 ATP1B1 ATP2A2 ATP2C1 ATP5MJ ATP6V1B2 ATP6V1C1 ATP6V1D ATP6V1G3 ATRX ATXN3 AXDND1 AXL AZIN1 AZIN2 B4GALNT3 B4GALNT4 B4GALT2 BBS9 BEND2 BEND6 BFAR BGN BIRC3 BIRC6 BLMH BMPER BMX BNIP2 BPIFA2 BPIFB4 BPTF BRCA1 BTG3 BTN1A1 BTN2A2 C11orf16 C12orf42 C19orf81 C1QTNF8 C1orf21 C22orf42 C2CD2 C2orf76 C3 C3orf22 C3orf38 C4BPB C6orf132 C6orf141 CACNA1D CACNA1E CACNA1G CACNA2D1 CACNA2D4 CACTIN CADM1 CALD1 CAMK1D CAMSAP1 CAND1 CANX CARD10 CAV2 CBS CBX4 CCDC146 CCDC18 CCDC39 CCDC40 CCDC47 CCDC69 CCDC81 CCDC93 CCNB2 CCNI CD163 CD180 CD1E CD300LB CDC37 CDC42BPB CDH19 CDH26 CDH5 CDH9 CDIN1 CDK8 CDKN3 CELF5 CENPP CEP104 CEP126 CEP128 CEP170B CEP250 CEP55 CEP57 CEP89 CES3 CES4A CFAP74 CHAT CHD6 CHD7 CHEK2 CHI3L1 CHI3L2 CHL1 CHLSN CHMP7 CHN1 CHTOP CIB2 CIMIP1 CIMIP6 CISD1 CLEC4G CLMP CLTC CMAS CMYA5 CNKSR2 CNOT1 CNOT6L CNRIP1 CNTN5 CNTNAP4 COG5 COL11A2 COL15A1 COL16A1 COL1A1 COL1A2 COL22A1 COL24A1 COL27A1 COL28A1 COL3A1 COL4A4 COL5A1 COL5A3 COL6A2 COL9A3 COLGALT2 COMMD1 COMMD10 COQ8A CP CPA4 CPT1A CREB1 CREB5 CREBBP CRY2 CSDE1 CSF1 CSF2RA CSF2RB CSNK1G3 CTNND2 CUBN CUL3 CUL4A CUX1 CYB5R1 CYFIP1 CYP2A13 CYP4A11 CYP4F8 CYTL1 DAB2IP DAD1 DCAKD DCLRE1C DCN DDHD2 DDX1 DDX17 DDX31 DDX46 DDX6 DECR1 DEK DENND1B DENND4A DENND5A DES DGKI DGKK DGKQ DHRS7B DHX35 DHX57 DIAPH3 DICER1 DIS3 DIS3L DISP3 DLC1 DLGAP5 DLST DMBT1 DMKN DNAH1 DNAH12 DNAH3 DNAH8 DNAJA1 DNAJC21 DNAJC6 DNM1 DNMBP DNMT1 DOCK10 DOCK8 DPY19L2 DPY19L4 DRAXIN DUSP26 DYM DYNC1H1 DYRK1A DYRK4 DZANK1 DZIP1 DZIP3 EAPP EDIL3 EDNRB EEF1A1 EEF1A2 EEF1D EFEMP1 EFHC2 EFL1 EHBP1 EHD1 EIF1 EIF2AK2 EIF2S3B EIF5B ELN ELP2 ELSPBP1 EMCN EMILIN1 EML2 EML4 ENPP2 ENTPD4 EPB41L3 EPB41L5 EPHA2 EPHA6 EPM2A EPN1 ERCC8 ERG ERMN ERMP1 ESPL1 ESYT1 ESYT2 ETF1 ETV6 EWSR1 EXOG EXOSC2 EXTL1 F2 F3 F9 FADS2 FAF2 FAM120B FAM120C FAM135B FAM13A FAM184B FAM227A FAM47C FANCA FANCD2 FARP2 FAT3 FBLN2 FBN2 FBN3 FBXL13 FBXL17 FBXO3 FCHSD1 FCN3 FECH FER1L5 FGA FGB FGF17 FGF19 FGFR3 FGG FIG4 FIGN FLNA FMNL2 FMO1 FMR1 FN1 FOS FSTL3 FSTL5 FUBP1 FXR1 FXYD4 FYCO1 FYN G3BP2 GABPB1 GABRB1 GALC GALM GALNS GATA4 GATM GBF1 GC GCA GCGR GHR GJB1 GJB6 GLG1 GLI2 GLIPR2 GMNN GNAQ GOLGA6L22 GOLIM4 GPR78 GPR88 GPRASP3 GRAMD4 GRHL1 GRIA2 GRIA3 GRIP2 GRM4 GSK3B GTF3C3 H2BC11 H3-3B HAUS5 HBS1L HDAC4 HDAC5 HELZ HEPHL1 HERC1 HERC5 HFM1 HHIPL1 HIF1AN HINT1 HIPK2 HIPK3 HLA-DQA1 HLA-DRB1 HMCN1 HMCN2 HMG20A HMGCS2 HNRNPD HNRNPF HNRNPH1 HNRNPR HNRNPU HNRNPUL2 HPCA HR HSPA14 HTR1F HTT HUS1 HUWE1 HYDIN ICOSLG IFNA6 IFRD1 IFT56 IFT80 IGF2R IGFBP2 IGFBP3 IGFN1 IGHMBP2 IK IL12RB1 IL18R1 IL1RAPL1 IL1RN ILRUN IMPA1 INSIG2 INTS1 INTS7 IP6K2 IPO7 IPO8 IREB2 IRF2 IRGM IST1 ITGA1 ITGA2B ITGA3 ITIH1 ITIH3 ITPRID1 JAK1 JMJD1C KARS1 KAT6A KAZN KCND2 KCNG4 KCNMA1 KCNQ1 KCNQ2 KCNQ3 KCNT1 KCTD8 KDM2B KDM3B KDM7A KHDRBS1 KHDRBS3 KIAA0232 KIAA0586 KIAA1958 KIF13A KIF3C KIF5A KIF5B KIFAP3 KIRREL1 KLF13 KLF8 KLHDC2 KLHL21 KLHL23 KLHL3 KLHL4 KLHL5 KLKB1 KMT2C KMT5B KNDC1 KPNA4 KPNA7 KPNB1 KRT6B KRTAP20-2 KRTAP4-7 LAIR1 LAMA5 LARP4 LCLAT1 LCN12 LCORL LDB1 LGR5 LILRB4 LIPF LMO4 LMTK2 LNP1 LNPK LPP LRCH1 LRCH2 LRIG2 LRRC40 LRRC7 LRRK1 LRRK2 LRTM3 LSM11 LTAP1 LTBP4 LUC7L2 LUC7L3 LYSMD2 MACO1 MAFA MAG MAGEC1 MAGEC3 MAMLD1 MAP2 MAP3K12 MAP7D3 MARCKS MARVELD2 MAST4 MATR3 MBL2 MBNL1 MBTPS1 MCC MCF2L2 MCU MDGA2 MECOM MECP2 MED16 MED23 MEGF8 MEIS3 MELK METTL22 MGAM MGLL MICAL1 MICAL3 MINK1 MIS18BP1 MME MMP13 MMP26 MMP8 MNDA MORC1 MORC3 MORC4 MPHOSPH9 MPP2 MRPL42 MS4A3 MTA1 MTCH2 MTERF3 MTHFD1L MTMR6 MTRES1 MTREX MUC12 MUC16 MUC17 MUC19 MUC4 MUC5B MXRA5 MYEOV MYH14 MYH3 MYH6 MYLK4 MYO10 MYO15A MYO18A MYO1B MYO1E MYO3A MYO5A MYO5B MYOCD MYOM2 NADK NALF2 NBPF11 NBPF20 NCKIPSD NCLN NCOA2 NDE1 NDEL1 NEDD4 NEK1 NELL1 NEURL3 NFATC4 NFIC NFKBIA NGLY1 NIPAL1 NIPBL NKD2 NKRF NKX2-5 NLGN4Y NLRP1 NLRP12 NLRP3 NNT NOL11 NOP2 NOTCH2 NOTCH3 NOXRED1 NPAP1 NPIPB2 NPM1 NPY NRBP1 NRK NSG2 NT5C2 NT5DC3 NTAQ1 NUAK2 NUP153 NUP160 NXN OARD1 OAT OCM OCRL ODAD4 ODF2L OPRM1 OR10H1 OR10X1 OR2T33 OR7G1 ORC4 OSBP OTOF OTOGL P3H4 PABPC1 PAFAH1B1 PAH PAK1 PAN2 PAOX PARD3 PARVA PARVG PAX7 PBLD PBX4 PCDH11Y PCDH15 PCGF6 PCNT PCNX1 PCNX2 PDCD10 PDCD6IP PDE11A PDE1A PDE4B PDGFRB PDP2 PDPN PDPR PDXK PDZD2 PEAR1 PEPD PGAP1 PGBD5 PGLYRP4 PGRMC2 PHACTR3 PHF20L1 PIBF1 PICALM PIEZO2 PIGR PIK3AP1 PIK3C2G PIK3CD PIK3R6 PIP4K2A PIWIL2 PKD2 PKN1 PKN2 PKNOX1 PLA2G2C PLA2G4A PLA2G4C PLA2R1 PLAAT5 PLB1 PLCG2 PLEKHH2 PLP1 PLS3 PLSCR4 PLXNB2 PM20D1 PNN PNPLA6 POLR3E POLR3G POTEC PPARA PPARG PPM1E PPP1R13B PPP2R2A PPP2R2B PRAM1 PRCC PRDM11 PRDM8 PREP PREX1 PRKCD PROM1 PROX1 PRPF39 PRPF8 PRR27 PRRC2C PRTN3 PRX PRXL2C PSD4 PSMA5 PSMB2 PSMB7 PSMC3 PSMD1 PSMD12 PSMD13 PSMD3 PSME4 PTGIS PTPN13 PTPN14 PTPRD PTPRG PTPRJ PTPRS PTPRZ1 PWP1 QRFPR R3HDM2 RAB21 RAB2A RAB36 RAB3D RABEP1 RAC1 RALY RAP1B RARS1 RASL12 RBBP4 RBBP9 RBCK1 RBFOX3 RBM10 RBM17 RBM25 RBM26 RBM4 RBM48 RBMS1 RBMX RC3H1 REEP6 RENBP REPS1 RERE RERGL RESP18 RET RFX8 RGMA RGS22 RGS6 RHPN2 RIGI RILPL1 RNASE10 RND3 RNF10 RNF111 RNF216 RNF224 ROBO3 RPF1 RPRD2 RPS4Y2 RPS6KA3 RRBP1 RRP12 RSF1 RSPH1 RSRC1 RSU1 RUFY1 RUFY2 RUNX1T1 RXRG RYR1 RYR2 SAR1B SATB2 SAXO2 SBSN SCAPER SCMH1 SCRT1 SDC2 SDK2 SEC23IP SEMA3C SEMA4D SENP2 SENP7 SERBP1 SERPINC1 SETD1B SETD2 SF3B1 SF3B2 SFPQ SGCE SGCG SH3GL2 SH3KBP1 SH3PXD2B SHANK1 SHANK3 SHH SHOC2 SI SIGLEC8 SIMC1 SIPA1L2 SKI SLC12A3 SLC12A8 SLC16A2 SLC24A2 SLC25A12 SLC25A28 SLC26A4 SLC30A5 SLC35E3 SLC37A3 SLC38A7 SLC5A9 SLC6A1 SLC6A18 SLC6A19 SLC7A2 SLC8A1 SLC9A4 SLC9C2 SLIT2 SMAD6 SMAD7 SMARCA1 SMARCA2 SMARCA5 SMCO1 SMO SMPD4 SMTN SMYD1 SNRPD1 SNRPG SNX12 SNX2 SNX4 SOX30 SP3 SPAAR SPANXB1 SPART SPATA16 SPDYE21 SPEG SPEN SPIN1 SPO11 SPOP SPRED1 SPTAN1 SPTBN1 SRCIN1 SREK1 SRR SRSF3 SRSF6 SS18L1 SSR3 STAG2 STARD3NL STAT3 STAT6 STIM2 STK10 STK24 STK32C STK36 STK38 STXBP4 SUB1 SUCO SUFU SUPT16H SYDE1 SYN3 SYNE1 SYNE2 SYNE3 SYNJ2 SYNRG SYP SYPL1 SYTL4 TACC1 TADA2A TAF5 TAGLN2 TANC1 TAPBP TBC1D5 TBCK TBX21 TCEA1 TCEA2 TCF20 TCF7L2 TCHH TDP1 TDRD15 TECTA TENT2 TEX14 TFB2M TFF2 TFIP11 TG TGIF1 TGM3 TIAL1 TIMM17A TJP1 TLK1 TLK2 TM9SF3 TMC5 TMC6 TMED5 TMEM131L TMEM132A TMEM132B TMEM135 TMEM145 TMEM154 TMEM163 TMEM164 TMEM175 TMEM255B TMEM59L TMEM67 TMPRSS7 TMTC1 TNFRSF21 TNFSF14 TNIP1 TNIP3 TNPO2 TNR TOM1L1 TOPAZ1 TP53 TP53AIP1 TP53BP1 TPD52L2 TPD52L3 TPM1 TPTE2 TRAF1 TRAF2 TRAK1 TRAM1 TRAPPC10 TRAPPC9 TRDN TREML2 TRIM45 TRIM65 TRIM66 TRIP12 TRNAU1AP TRPC4 TRPM4 TRPM6 TSKS TSN TSPAN6 TSPOAP1 TTC3 TTC39B TTYH1 TUBD1 TUBE1 TUBG2 TUBGCP5 TULP3 TXNIP TXNRD1 TXNRD2 TYK2 TYR TYW1 U2SURP UBAC1 UBAP2 UBE2K UBE2U UBE3B UBXN2A UFL1 UNC5D UNC79 UPF2 UQCRC1 USH2A USP15 USP16 USP24 USP32 USP33 USP36 USP37 USP39 USP46 USP7 USP8 USP9X USP9Y UVSSA VAC14 VAMP2 VAV2 VCPIP1 VPS53 VSTM1 VWA8 VWCE VWF WASF1 WBP11 WBP4 WDFY4 WDR1 WDR20 WDR26 WDR49 WDR88 WIPI2 WNT16 WRN WWP1 XPR1 YIPF4 YLPM1 YPEL5 YTHDC1 YWHAE YWHAG YWHAZ ZBTB14 ZBTB4 ZBTB44 ZC3H4 ZC3HAV1L ZCCHC8 ZDHHC5 ZEB2 ZFHX4 ZFP36L1 ZFP64 ZFR2 ZFTA ZFYVE9 ZIC2 ZIM3 ZMYM1 ZNF107 ZNF140 ZNF207 ZNF208 ZNF280C ZNF292 ZNF3 ZNF335 ZNF347 ZNF366 ZNF423 ZNF43 ZNF44 ZNF462 ZNF516 ZNF569 ZNF575 ZNF594 ZNF652 ZNF681 ZNF706 ZNF737 ZNF800 ZNF81 ZNF839 ZNF875
Column: 12863_2026_1435_MOESM1_ESM.xlsx-SuppTable6-Unnamed_4

Paper: PMC13326455
